Source: Rummagene, which extracts columns of genes from supplementary tables. Genes are given as human symbols even where the study used another organism, and not in the table's order.

Genes (11): CCR5, CXCL10, GAPDH, IL17RA, TFRC, TLR2, TLR3, TLR4, TLR7, TLR8, TLR9
Column: Table1.xls-Sheet1-Supplementary_Table1_PCR_primer_sequences

Genes (6): CCR5, TFRC, TLR2, TLR4, TLR7, TLR8
Column: Table3.xlsx-Sheet1-Supplementary_Tab_3_Statistical_analysis_of_key_DEGs_between_SFTSV_and_Control_Groups

Genes (7): CCR5, CXCL10, IL17RA, TLR3, TLR7, TLR8, TLR9
Column: Table4.xlsx-Sheet1-Supplementary_Tab_4_Statistical_analysis_of_key_DEGs_between_SFTSV-MENK_and_SFTSV_Groups; Table5.xlsx-Sheet1-Supplementary_Table_5_The_binding_energies_required_for_the_formation_of_MENK_and_core_proteins_complex

Paper: PMC12746651
